Gene lists read by software from the paper's tables and supplementary files (Rummagene). Names were converted to human gene symbols, whatever the organism studied; row order is not kept.

Genes (1646): A3GALT2 A4GALT AACS AADAT AANAT AASDHPPT AASS ABAT ABHD17A ABHD17B ABHD17C ABO ACAA1 ACAA2 ACACA ACACB ACAD8 ACADL ACADM ACADS ACADSB ACADVL ACAT1 ACAT2 ACER1 ACER2 ACER3 ACHE ACLY ACMSD ACO1 ACO2 ACOT1 ACOT12 ACOT2 ACOT4 ACOT7 ACOT8 ACOX1 ACOX2 ACOX3 ACP1 ACP2 ACP5 ACSBG1 ACSBG2 ACSF3 ACSL1 ACSL3 ACSL4 ACSL5 ACSL6 ACSM1 ACSM2A ACSM3 ACSM4 ACSM5 ACSM6 ACSS1 ACSS2 ACSS3 ACY1 ACYP1 ACYP2 ADA ADA2 ADCY1 ADCY10 ADCY2 ADCY3 ADCY4 ADCY5 ADCY6 ADCY7 ADCY8 ADCY9 ADH1A ADH1B ADH1C ADH4 ADH5 ADH6 ADH7 ADI1 ADK ADO ADPGK ADPRM ADSL ADSS1 ADSS2 AFMID AGA AGK AGL AGMAT AGPAT1 AGPAT2 AGPAT3 AGPAT4 AGPAT5 AGPS AGXT AGXT2 AHCY AHCYL1 AHCYL2 AK1 AK2 AK3 AK5 AK6 AK7 AK8 AK9 AKR1A1 AKR1B1 AKR1B10 AKR1C1 AKR1C2 AKR1C3 AKR1C4 AKR1D1 AKR7A2 AKR7A3 ALAD ALAS1 ALAS2 ALDH18A1 ALDH1A1 ALDH1A2 ALDH1A3 ALDH1B1 ALDH1L1 ALDH1L2 ALDH2 ALDH3A1 ALDH3A2 ALDH3B1 ALDH3B2 ALDH4A1 ALDH5A1 ALDH6A1 ALDH7A1 ALDH9A1 ALDOA ALDOB ALDOC ALG1 ALG10 ALG10B ALG11 ALG12 ALG13 ALG14 ALG2 ALG3 ALG5 ALG6 ALG8 ALG9 ALLC ALOX12 ALOX12B ALOX15 ALOX15B ALOX5 ALPG ALPI ALPL ALPP AMACR AMD1 AMDHD1 AMDHD2 AMPD1 AMPD2 AMPD3 AMT AMY1A AMY1B AMY1C AMY2A AMY2B ANPEP AOC2 AOC3 AOX1 APIP APRT ARG1 ARG2 ARSA ARSB ASAH1 ASAH2 ASH1L ASL ASMT ASNS ASPA ASPDH ASPNAT ASS1 ATIC ATP12A ATP4A ATP4B ATP5F1A ATP5F1B ATP5F1C ATP5F1D ATP5F1E ATP5MC1 ATP5MC2 ATP5MC3 ATP5ME ATP5MF ATP5MG ATP5PB ATP5PD ATP5PF ATP5PO ATP6AP1 ATP6V0A1 ATP6V0A2 ATP6V0A4 ATP6V0B ATP6V0C ATP6V0D1 ATP6V0D2 ATP6V0E1 ATP6V0E2 ATP6V1A ATP6V1B1 ATP6V1B2 ATP6V1C1 ATP6V1C2 ATP6V1D ATP6V1E1 ATP6V1E2 ATP6V1F ATP6V1G1 ATP6V1G2 ATP6V1G3 ATP6V1H AUH AWAT2 B3GALNT1 B3GALNT2 B3GALT1 B3GALT2 B3GALT4 B3GALT5 B3GALT6 B3GAT1 B3GAT2 B3GAT3 B3GLCT B3GNT3 B3GNT4 B3GNT5 B3GNT6 B3GNT7 B4GALNT1 B4GALT1 B4GALT2 B4GALT3 B4GALT4 B4GALT5 B4GALT6 B4GALT7 BAAT BBOX1 BCAT1 BCAT2 BCKDHA BCKDHB BCO1 BDH1 BDH2 BHMT BHMT2 BLVRA BLVRB BPGM BPNT1 BPNT2 BST1 BTD C1GALT1 C1GALT1C1 CA1 CA12 CA13 CA14 CA2 CA3 CA4 CA5A CA5B CA6 CA7 CA8 CA9 CAD CAMKMT CANT1 CARNMT1 CARNS1 CAT CBR1 CBR3 CBS CD38 CDA CDIPT CDO1 CDS1 CDS2 CEL CEPT1 CERK CERS2 CERS3 CERS4 CERS5 CERS6 CES1 CES2 CH25H CHAC1 CHAC2 CHAT CHDH CHIA CHIT1 CHKA CHKB CHPF CHPF2 CHPT1 CHST1 CHST10 CHST11 CHST12 CHST13 CHST14 CHST15 CHST2 CHST3 CHST4 CHST6 CHST7 CHSY1 CHSY3 CKB CKM CKMT1A CKMT1B CKMT2 CMAS CMPK1 CMPK2 CNDP1 CNDP2 COASY COLGALT1 COLGALT2 COMT COQ2 COQ3 COQ5 COQ6 COQ7 COX10 COX11 COX15 COX17 COX4I1 COX4I2 COX5A COX5B COX6A1 COX6A2 COX6B1 COX6B2 COX6C COX7A1 COX7A2 COX7A2L COX7B COX7B2 COX7C COX8A COX8C COXFA4 COXFA4L2 CP CPOX CPS1 CPT1A CPT1B CPT1C CPT2 CRLS1 CRPPA CRYL1 CS CSAD CSGALNACT1 CSGALNACT2 CTH CTPS1 CTPS2 CYB5R1 CYB5R2 CYB5R3 CYB5R4 CYB5R5 CYC1 CYP11A1 CYP11B1 CYP11B2 CYP17A1 CYP19A1 CYP1A1 CYP1A2 CYP1B1 CYP21A2 CYP24A1 CYP26A1 CYP26B1 CYP26C1 CYP27A1 CYP27B1 CYP27C1 CYP2A13 CYP2A6 CYP2B6 CYP2C18 CYP2C19 CYP2C8 CYP2C9 CYP2D6 CYP2D7 CYP2E1 CYP2F1 CYP2J2 CYP2R1 CYP2S1 CYP2U1 CYP39A1 CYP3A4 CYP3A5 CYP3A7 CYP46A1 CYP4A11 CYP4A22 CYP4F2 CYP4F3 CYP4F8 CYP51A1 CYP7A1 CYP7B1 CYP8B1 DAD1 DAO DBH DBT DCK DCT DCTD DCTPP1 DCXR DDC DDO DDOST DEGS1 DEGS2 DERA DGAT1 DGAT2 DGKA DGKB DGKD DGKE DGKG DGKH DGKI DGKK DGKQ DGKZ DGLUCY DGUOK DHCR24 DHCR7 DHDDS DHDH DHFR DHFR2 DHODH DHRS3 DHRS4 DHRS4L2 DHRS9 DLAT DLD DLST DMGDH DNMT1 DNMT3A DNMT3B DOLK DOLPP1 DOT1L DPAGT1 DPM1 DPM2 DPM3 DPYD DPYS DSE DTYMK DUT EARS2 EBP ECHDC1 ECHS1 ECI1 ECI2 EHHADH EHMT1 EHMT2 ELOVL1 ELOVL2 ELOVL3 ELOVL4 ELOVL5 ELOVL6 ELOVL7 ENGASE ENO1 ENO2 ENO3 ENOPH1 ENOSF1 ENPP1 ENPP2 ENPP3 ENPP4 ENPP6 ENPP7 ENTPD1 ENTPD2 ENTPD3 ENTPD4 ENTPD5 ENTPD6 ENTPD8 EOGT EPHX1 EPHX2 EPRS1 ETHE1 ETNK1 ETNK2 ETNPPL EXT1 EXT2 EXTL1 EXTL2 EXTL3 EZH1 EZH2 FADS1 FADS2 FAH FAHD1 FASN FBP1 FBP2 FCSK FDFT1 FDPS FECH FH FHIT FIG4 FKRP FKTN FLAD1 FMO1 FMO2 FMO3 FMO4 FMO5 FNTA FNTB FOLH1 FPGS FPGT FTCD FUCA1 FUCA2 FUT1 FUT2 FUT3 FUT4 FUT5 FUT6 FUT7 FUT8 FUT9 FXN G6PC1 G6PC2 G6PC3 G6PD GAA GAD1 GAD2 GADL1 GAL3ST1 GALC GALE GALK1 GALM GALNS GALNT1 GALNT10 GALNT11 GALNT12 GALNT13 GALNT14 GALNT15 GALNT17 GALNT18 GALNT2 GALNT3 GALNT4 GALNT5 GALNT6 GALNT7 GALNT8 GALNT9 GALNTL5 GALNTL6 GALT GAMT GANAB GANC GAPDH GAPDHS GART GATM GBA1 GBA2 GBA3 GBE1 GBGT1 GCAT GCDH GCH1 GCK GCLC GCLM GCNT1 GCNT2 GCNT3 GCNT4 GCSH GDA GDPD1 GDPD3 GFPT1 GFPT2 GFUS GGCT GGCX GGH GGPS1 GGT1 GGT5 GGT6 GGT7 GK GK2 GLA GLB1 GLCE GLDC GLO1 GLS GLS2 GLUD1 GLUD2 GLUL GLYAT GLYCTK GMDS GMPPA GMPPB GMPR GMPR2 GMPS GNE GNMT GNPAT GNPDA1 GNPDA2 GNPNAT1 GNS GOT1 GOT2 GPAA1 GPAM GPAT2 GPAT4 GPCPD1 GPD1 GPD1L GPD2 GPHN GPI GPLD1 GPT GPT2 GPX1 GPX2 GPX3 GPX4 GPX5 GPX6 GPX7 GPX8 GRHPR GSR GSS GSTA1 GSTA2 GSTA3 GSTA4 GSTA5 GSTK1 GSTM1 GSTM2 GSTM3 GSTM4 GSTM5 GSTO1 GSTO2 GSTP1 GSTT1 GSTT2 GSTT2B GSTZ1 GUCY1A1 GUCY1A2 GUCY1B1 GUCY2C GUCY2D GUCY2F GUK1 GUSB GXYLT1 GXYLT2 GYG1 GYG2 GYS1 GYS2 H6PD HAAO HACD1 HACD2 HACD3 HACD4 HADH HADHA HADHB HAGH HAL HAO1 HAO2 HCCS HDC HDDC3 HEPH HEXA HEXB HEXD HGD HGSNAT HIBADH HIBCH HK1 HK2 HK3 HKDC1 HLCS HMBS HMGCL HMGCLL1 HMGCR HMGCS1 HMGCS2 HMOX1 HMOX2 HNMT HOGA1 HPD HPGDS HPRT1 HPSE HPSE2 HS2ST1 HS3ST1 HS3ST2 HS3ST3A1 HS3ST3B1 HS3ST5 HS6ST1 HS6ST2 HS6ST3 HSD11B1 HSD11B2 HSD17B1 HSD17B10 HSD17B12 HSD17B2 HSD17B3 HSD17B4 HSD17B6 HSD17B7 HSD17B8 HSD3B1 HSD3B2 HSD3B7 HYAL1 HYAL2 HYAL3 HYAL4 HYI HYKK ICMT IDH1 IDH2 IDH3A IDH3B IDH3G IDI1 IDI2 IDNK IDO1 IDO2 IDS IDUA IL4I1 IMPA1 IMPA2 IMPDH1 IMPDH2 INMT INPP1 INPP4A INPP4B INPP5A INPP5B INPP5D INPP5E INPP5F INPP5J INPP5K INPPL1 IPMK IPPK ISYNA1 ITPA ITPK1 ITPKA ITPKB ITPKC IVD KDSR KHK KL KMO KMT2A KMT2B KMT2C KMT2E KMT5A KMT5B KMT5C KYAT1 KYAT3 KYNU L2HGDH L3HYPDH LALBA LAP3 LARGE1 LARGE2 LBR LCAT LCLAT1 LCT LDHA LDHAL6A LDHAL6B LDHB LDHC LDHD LFNG LHPP LIAS LIPA LIPC LIPF LIPG LIPT1 LIPT2 LPCAT1 LPCAT2 LPCAT3 LPCAT4 LPGAT1 LPIN1 LPIN2 LPIN3 LPL LRAT LRTOMT LSS LTA4H LTC4S LYPLA1 LYPLA2 MAN1A1 MAN1A2 MAN1B1 MAN1C1 MAN2A1 MAN2A2 MAN2B1 MAN2B2 MAN2C1 MANBA MAOA MAOB MARS2 MAT1A MAT2A MAT2B MBOAT1 MBOAT2 MBOAT7 MCAT MCCC1 MCCC2 MCEE MDH1 MDH2 ME1 ME2 ME3 MECR MFNG MGAM MGAM2 MGAT1 MGAT2 MGAT3 MGAT4A MGAT4B MGAT4C MGAT4D MGAT5 MGAT5B MGLL MGST1 MGST2 MGST3 MIF MINPP1 MIOX MLYCD MMAB MMUT MOCOS MOCS1 MOCS2 MOGAT1 MOGAT2 MOGAT3 MOGS MPC1 MPI MPO MPST MRI1 MSMO1 MT-ATP6 MT-ATP8 MT-CO1 MT-CO2 MT-CO3 MT-CYB MT-ND1 MT-ND2 MT-ND3 MT-ND4 MT-ND4L MT-ND5 MT-ND6 MTAP MTFMT MTHFD1 MTHFD1L MTHFD2 MTHFD2L MTHFR MTHFS MTM1 MTMR1 MTMR14 MTMR2 MTMR3 MTMR4 MTMR6 MTMR7 MTMR8 MTR MVD MVK NADK NADK2 NADSYN1 NAGA NAGK NAGLU NAGS NAMPT NANP NANS NAPRT NAT1 NAT2 NAT8 NDST1 NDST2 NDST3 NDST4 NDUFA1 NDUFA10 NDUFA11 NDUFA12 NDUFA13 NDUFA2 NDUFA3 NDUFA5 NDUFA6 NDUFA7 NDUFA8 NDUFA9 NDUFAB1 NDUFB1 NDUFB10 NDUFB11 NDUFB2 NDUFB3 NDUFB4 NDUFB5 NDUFB6 NDUFB7 NDUFB8 NDUFB9 NDUFC1 NDUFC2 NDUFS1 NDUFS2 NDUFS3 NDUFS4 NDUFS5 NDUFS6 NDUFS7 NDUFS8 NDUFV1 NDUFV2 NDUFV3 NEU1 NEU2 NEU3 NEU4 NFS1 NIT2 NME1 NME2 NME3 NME4 NME6 NME7 NMNAT1 NMNAT2 NMNAT3 NMRK1 NMRK2 NNMT NNT NOS1 NOS2 NOS3 NPL NPR1 NPR2 NQO1 NSD1 NSD2 NSD3 NSDHL NT5C NT5C1A NT5C1B NT5C2 NT5C3A NT5C3B NT5E NT5M NTPCR NUDT12 NUDT16 NUDT2 NUDT5 NUDT9 NUS1 OAT OCRL ODC1 OGDH OGDHL OGT OLAH OPLAH OTC OXCT1 OXCT2 OXSM P4HA1 P4HA2 P4HA3 PAFAH1B1 PAFAH1B2 PAFAH1B3 PAFAH2 PAH PAICS PANK1 PANK2 PANK3 PANK4 PAPSS1 PAPSS2 PC PCBD1 PCBD2 PCCA PCCB PCK1 PCK2 PCYOX1 PCYT1A PCYT1B PCYT2 PDE10A PDE11A PDE1A PDE1B PDE1C PDE2A PDE3A PDE3B PDE4A PDE4B PDE4C PDE4D PDE5A PDE6A PDE6B PDE6C PDE6D PDE6G PDE6H PDE7A PDE7B PDE8A PDE8B PDE9A PDHA1 PDHA2 PDHB PDSS1 PDSS2 PDXK PDXP PECR PEMT PFAS PFKFB1 PFKFB2 PFKFB3 PFKFB4 PFKL PFKM PFKP PGAM1 PGAM2 PGAM4 PGAP1 PGD PGK1 PGK2 PGLS PGM1 PGM2 PGM2L1 PGM3 PGP PGS1 PHGDH PHOSPHO1 PHOSPHO2 PHYKPL PI4K2A PI4K2B PI4KA PI4KB PIGA PIGB PIGC PIGF PIGG PIGH PIGK PIGL PIGM PIGN PIGO PIGP PIGQ PIGS PIGT PIGU PIGV PIGW PIGX PIGY PIGZ PIK3C2A PIK3C2B PIK3C2G PIK3C3 PIK3CA PIK3CB PIK3CD PIK3CG PIKFYVE PIP4K2A PIP4K2B PIP4K2C PIP5K1A PIP5K1B PIP5K1C PIP5KL1 PIPOX PISD PKLR PKM PLA2G10 PLA2G12A PLA2G12B PLA2G15 PLA2G1B PLA2G2A PLA2G2C PLA2G2D PLA2G2E PLA2G2F PLA2G3 PLA2G4A PLA2G4B PLA2G4C PLA2G4D PLA2G4E PLA2G4F PLA2G5 PLA2G6 PLA2G7 PLAAT3 PLB1 PLCB1 PLCB2 PLCB3 PLCB4 PLCD1 PLCD3 PLCD4 PLCE1 PLCG1 PLCG2 PLCH1 PLCH2 PLCZ1 PLD1 PLD2 PLD3 PLD4 PLOD1 PLOD2 PLOD3 PLPP1 PLPP2 PLPP3 PLPP4 PLPP5 PMM1 PMM2 PMVK PNLIP PNLIPRP1 PNLIPRP2 PNLIPRP3 PNMT PNP PNPLA2 PNPLA3 PNPLA4 PNPLA6 PNPLA7 PNPO PNPT1 POFUT1 POFUT2 POGLUT1 POLA1 POLA2 POLD1 POLD2 POLD3 POLD4 POLE POLE2 POLE3 POLE4 POLR1A POLR1B POLR1C POLR1D POLR1E POLR1F POLR1H POLR2A POLR2B POLR2C POLR2D POLR2E POLR2F POLR2G POLR2H POLR2I POLR2J POLR2J2 POLR2J3 POLR2K POLR2L POLR3A POLR3B POLR3C POLR3D POLR3E POLR3F POLR3G POLR3GL POLR3H POLR3K POMGNT1 POMGNT2 POMK POMT1 POMT2 PPA1 PPA2 PPAT PPCDC PPCS PPOX PPT1 PPT2 PRDM2 PRDM6 PRDM7 PRDM9 PRIM1 PRIM2 PRODH PRODH2 PRPS1 PRPS1L1 PRPS2 PRUNE1 PRXL2B PSAT1 PSPH PSTK PTDSS1 PTDSS2 PTEN PTGDS PTGES PTGES2 PTGES3 PTGIS PTGS1 PTGS2 PTS PYCR1 PYCR2 PYCR3 PYGB PYGL PYGM QDPR QPRT RBKS RCC1L RCE1 RDH10 RDH11 RDH12 RDH16 RDH5 RDH8 RENBP RETSAT RFK RFNG RGN RIMKLA RIMKLB RPE RPE65 RPEL1 RPIA RPN1 RPN2 RRM1 RRM2 RRM2B RXYLT1 SACM1L SARDH SAT1 SAT2 SC5D SCD SCD5 SCLY SCP2 SDHA SDHB SDHC SDHD SDR16C5 SDS SDSL SELENOI SEPHS1 SEPHS2 SEPSECS SETD1A SETD1B SETD2 SETD3 SETD7 SETDB1 SETDB2 SETMAR SGMS1 SGMS2 SGPL1 SGPP1 SGPP2 SGSH SHMT1 SHMT2 SI SLC25A11 SLC27A5 SLC2A2 SLC33A1 SLC37A4 SMOX SMPD1 SMPD2 SMPD3 SMPD4 SMS SOAT1 SOAT2 SORD SPAM1 SPHK1 SPHK2 SPR SPTLC1 SPTLC2 SPTLC3 SQLE SQOR SRD5A1 SRD5A2 SRD5A3 SRM SRR ST3GAL1 ST3GAL2 ST3GAL3 ST3GAL4 ST3GAL5 ST3GAL6 ST6GAL1 ST6GAL2 ST6GALNAC1 ST6GALNAC3 ST6GALNAC4 ST6GALNAC5 ST6GALNAC6 ST8SIA1 ST8SIA5 STS STT3A STT3B SUCLA2 SUCLG1 SUCLG2 SULT1E1 SULT2A1 SULT2B1 SUOX SUV39H1 SUV39H2 SYNJ1 SYNJ2 TALDO1 TAT TBXAS1 TCIRG1 TDO2 TECR TH THEM4 THEM5 THTPA TIGAR TK1 TK2 TKFC TKT TKTL1 TKTL2 TM7SF2 TMEM86B TMLHE TPH1 TPH2 TPI1 TPK1 TPMT TPO TREH TST TUSC3 TXNDC12 TXNRD1 TXNRD2 TXNRD3 TYMP TYMS TYR TYRP1 UAP1 UAP1L1 UCK1 UCK2 UCKL1 UGCG UGDH UGP2 UGT1A1 UGT1A10 UGT1A3 UGT1A4 UGT1A5 UGT1A6 UGT1A7 UGT1A8 UGT1A9 UGT2A1 UGT2A2 UGT2A3 UGT2B10 UGT2B11 UGT2B15 UGT2B17 UGT2B28 UGT2B4 UGT2B7 UGT8 UMPS UPB1 UPP1 UPP2 UPRT UQCR10 UQCR11 UQCRB UQCRC1 UQCRC2 UQCRFS1 UQCRH UQCRHL UQCRQ URAD UROC1 UROD UROS UST UXS1 VKORC1 VKORC1L1 VNN1 VNN2 XDH XYLB XYLT1 XYLT2 ZMPSTE24
Column: 12885_2025_14053_MOESM1_ESM.xlsx-Table_S1-Table_S1_Related_to_Figure_1_KEGG_human_metabolic_pathway_gene_list

Genes (2351): A2ML1 A4GNT AADAC AADACL2 AADACL3 AANAT ABCA10 ABCA6 ABCA8 ABCA9 ABCB1 ABCB11 ABCB5 ABCC11 ABCC6 ABCC8 ABCD2 ABCG2 ABCG8 ABHD1 ABLIM3 ABRA ACACB ACADL ACAN ACER2 ACKR5 ACMSD ACOT6 ACOX2 ACOXL ACRV1 ACSBG2 ACSL6 ACSM1 ACSM2A ACSM2B ACSM5 ACTL8 ACTN2 ACVR1C ADAM20 ADAM29 ADAM33 ADAM8 ADAMDEC1 ADAMTS14 ADAMTS15 ADAMTS18 ADAMTS20 ADAMTS8 ADARB2 ADCY5 ADCYAP1R1 ADH1A ADH1B ADH1C ADH4 ADH6 ADH7 ADHFE1 ADIPOQ ADM2 ADRA1A ADRA2A ADRB1 ADRB2 ADRB3 AFF3 AFP AGMAT AGR3 AGRP AGTR1 AGTR2 AGXT AHSG AICDA AIM2 AIPL1 AK5 AK7 AKR1C1 AKR1C2 ALAS2 ALB ALDH1A2 ALDH1L1 ALDH3A1 ALG1L2 ALOX12B ALPP ALX4 AMBP AMH AMHR2 AMN AMPD1 AMTN AMY1A ANGPT4 ANGPTL1 ANGPTL3 ANGPTL5 ANGPTL6 ANGPTL7 ANKFN1 ANKK1 ANKLE1 ANKRD1 ANKRD29 ANKRD30A ANKRD30B ANKRD31 ANKRD33 ANKRD34B ANKRD34C ANKRD53 ANKRD7 ANKS4B ANLN ANO3 ANO5 ANTXRL ANXA8L1 AOC2 AOC3 AOX1 APOA1 APOA2 APOB APOBEC3A APOBEC3B APOBEC3H APOC4 APOF APOL5 AQP12B AQP7 AQP9 AR ARC ARHGAP11A ARHGAP11B ARHGAP20 ARHGAP36 ARHGAP6 ARID3C ARL13A ARL14 ARL9 ARMC3 ARMS2 ARPP21 ARRDC5 ARSF ART3 ART4 ARTN ASB4 ASB5 ASCL2 ASF1B ASIP ASPA ASPM ASPNAT ASTN1 ASXL3 ATG9B ATOH7 ATOH8 ATP1A2 ATP1A3 ATP1A4 ATP1B2 ATP2A1 ATP2B3 ATP4B AURKA AURKB AVPR1A AVPR2 AWAT2 AZU1 B3GALT1 B3GNT4 B4GALNT2 BAAT BAIAP2L2 BARHL2 BARX1 BCAS1 BCHE BCL2A1 BDNF BFSP2 BHLHA15 BHMT2 BIRC5 BLK BLM BMP3 BMP4 BMP5 BMPER BMX BOLL BPI BRDT BRIP1 BRSK2 BSND BTBD16 BTBD17 BTBD8 BTN1A1 BTNL3 BTNL9 BUB1 BUB1B C10orf67 C10orf95 C11orf16 C11orf42 C11orf86 C11orf87 C12orf42 C12orf56 C14orf180 C16orf89 C1QL4 C1QTNF7 C1QTNF9 C1QTNF9B C1orf105 C1orf94 C20orf141 C20orf203 C2CD4B C2CD4D C3orf49 C4BPA C4orf50 C4orf51 C5orf46 C6 C6orf118 C6orf58 C7 C7orf33 C8B C8G C8orf34 CA10 CA3 CA4 CA9 CABP1 CABP7 CACNA1B CACNA1E CACNA1F CACNA1G CACNA2D1 CADM2 CADM3 CADPS CAGE1 CALCA CALCB CALCR CALHM1 CALHM3 CALML5 CALN1 CAMK1G CAMK2A CAMK2N2 CAMKV CAMP CAPN11 CAPN8 CAPS2 CAPSL CAPZA3 CARD18 CARTPT CASP12 CASP14 CASP5 CASQ1 CASQ2 CATSPER1 CAV3 CBLN1 CBLN4 CBS CBX2 CC2D2B CCBE1 CCDC116 CCDC141 CCDC150 CCDC152 CCDC158 CCDC54 CCDC68 CCDC78 CCDC85A CCK CCKBR CCL1 CCL11 CCL14 CCL16 CCL17 CCL20 CCL21 CCL23 CCL24 CCL25 CCL7 CCNA2 CCNB2 CCNE1 CCNE2 CCR3 CCR4 CCR8 CD177 CD19 CD1A CD1B CD300E CD300LG CD36 CD80 CDC14C CDC20 CDC25A CDC25C CDC45 CDC6 CDC7 CDCA2 CDCA3 CDCA5 CDCA7 CDCA8 CDCP2 CDH10 CDH12 CDH15 CDH16 CDH17 CDH20 CDH22 CDH8 CDHR2 CDHR4 CDHR5 CDK1 CDK15 CDK5R2 CDKL2 CDKL4 CDKN2A CDKN3 CDO1 CDT1 CDX1 CDX2 CEBPE CELF3 CELF4 CEND1 CENPA CENPE CENPF CENPI CENPK CENPM CENPW CEP55 CES1 CFD CGB7 CHAC1 CHAD CHGA CHGB CHIA CHL1 CHRDL1 CHRDL2 CHRNA2 CHRNA4 CHRNA5 CHRNA6 CHRNA9 CHRNB4 CHST4 CHST6 CIB3 CIB4 CIDEA CIDEC CILP2 CIMIP6 CITED1 CKAP2L CKM CKMT2 CKS2 CLCA4 CLCN1 CLCNKA CLDN11 CLDN14 CLDN16 CLDN18 CLDN19 CLDN20 CLDN5 CLDN6 CLDN9 CLDND2 CLEC17A CLEC18A CLEC18B CLEC18C CLEC3A CLEC3B CLEC4C CLEC4D CLEC4G CLEC4M CLEC5A CLEC6A CLIC3 CLNK CLPS CLRN3 CLSPN CLSTN2 CMA1 CMYA5 CNDP1 CNGA2 CNGA3 CNGB1 CNIH2 CNN1 CNR1 CNR2 CNTFR CNTN3 CNTN5 CNTN6 CNTNAP2 COL10A1 COL11A1 COL11A2 COL17A1 COL19A1 COL22A1 COL25A1 COL4A6 COL6A6 COL9A1 COL9A3 COLEC10 COMP CORO2B COX6A2 COX7A1 COX7B2 CPA1 CPA3 CPA5 CPA6 CPB1 CPEB1 CPLX3 CPNE7 CPNE9 CPO CPSF4L CR1L CR2 CRB2 CRCT1 CREB3L3 CREG2 CRHBP CRHR2 CRISP2 CRYBA2 CRYBA4 CRYBB2 CRYBB3 CSAG1 CSAG2 CSAG3 CSF2 CSF3 CSMD2 CSMD3 CSN1S1 CSN2 CSRNP3 CST1 CST2 CST4 CST6 CST9 CST9L CT45A1 CT45A5 CTAG1B CTAG2 CTLA4 CTNNA2 CTNNA3 CTSE CTSG CTTNBP2 CTXN1 CTXN2 CTXN3 CWH43 CX3CR1 CXCL10 CXCL11 CXCL13 CXCL2 CXCL9 CXCR1 CXCR2 CXCR5 CXorf49B CXorf65 CYP17A1 CYP1A1 CYP1A2 CYP26A1 CYP2A13 CYP2A6 CYP2A7 CYP2C9 CYP2F1 CYP2W1 CYP3A4 CYP3A43 CYP3A5 CYP3A7 CYP46A1 CYP4A11 CYP4B1 CYP4F12 CYP4F22 CYP4F8 CYP4X1 CYP4Z1 CYP7A1 CYTL1 DACH1 DACT2 DAND5 DAZL DBX2 DCAF12L1 DCAF4L2 DCDC2 DCT DDC DDN DDX25 DEFB132 DEPDC1 DEPDC1B DEPDC7 DES DGKB DHDH DIAPH3 DKK4 DKKL1 DLEC1 DLG2 DLGAP2 DLGAP3 DLGAP5 DLK1 DLK2 DLL3 DLX4 DLX5 DLX6 DMBX1 DMGDH DMP1 DMRT1 DMRT2 DMRTA2 DMRTC1 DMRTC1B DMRTC2 DNAH11 DNAH3 DNAH6 DNAH7 DNAH8 DNAH9 DNAJC5B DNALI1 DNASE1L2 DNASE1L3 DOC2B DPEP1 DPF1 DPP10 DPP6 DPPA4 DPT DPYSL5 DQX1 DRC2 DRD1 DRD2 DRD4 DRD5 DRP2 DSC1 DSCAML1 DSG4 DTL DUOXA2 DUSP9 DYDC1 DYDC2 DYNLRB2 E2F1 E2F2 E2F7 E2F8 EBF1 EBF2 EBF3 ECE2 ECM2 EDA2R EDN2 EDN3 EFCAB10 EFCAB6 EFHB EFNA2 EGR3 EGR4 ELANE ELAVL2 ELAVL3 ELAVL4 EME1 EN1 EN2 ENAM ENDOU ENKUR ENTHD1 EPB42 EPCIP EPGN EPHA5 EPHA6 EPHA8 EPO EPYC ERAS ERBB4 ERCC6L ERMN ESCO2 ESM1 ESPL1 ESR1 ESRRB ESX1 ETV7 EXD1 EXO1 EYA4 EYS EZH2 F10 F12 FABP4 FABP6 FADS6 FAM111B FAM131C FAM13C FAM149A FAM162B FAM163A FAM171A2 FAM180B FAM181A FAM184B FAM25A FAM3B FAM47C FAM47E FAM81B FANCA FANCB FAT3 FATE1 FBN2 FBN3 FBXO40 FBXO43 FBXW10 FCAMR FCAR FCER1A FCGR1A FCN2 FCRL1 FCRL2 FCRL3 FCRL4 FCRLA FER1L5 FER1L6 FETUB FEZF1 FEZF2 FFAR3 FGA FGB FGF10 FGF16 FGF20 FGF21 FGF5 FHL1 FHL5 FIBCD1 FKBP6 FLRT3 FMN2 FMO5 FNDC7 FOLR3 FOSB FOXA2 FOXD1 FOXD3 FOXD4 FOXD4L1 FOXD4L6 FOXE1 FOXE3 FOXG1 FOXH1 FOXI2 FOXI3 FOXJ1 FOXL2 FOXM1 FOXN1 FOXN4 FOXP2 FOXP3 FPR2 FREM1 FRMD1 FRMPD2 FRMPD4 FSD1 FSIP1 FSTL5 FTCD FTHL17 FUT3 FUT5 FUT7 FXYD1 FXYD7 FZD9 G0S2 G6PC2 GABBR2 GABRA1 GABRA2 GABRA3 GABRA4 GABRA5 GABRD GABRG1 GABRQ GAD1 GADL1 GAL GAL3ST2 GALNT9 GALNTL6 GALR1 GALR2 GAS2L2 GATA1 GATA4 GATA5 GBP5 GBP7 GBX2 GCGR GCK GCNT3 GCNT4 GCNT7 GCOM1 GDA GDF1 GDF10 GDNF GDPD2 GDPD4 GFAP GFI1B GFRA1 GFRA2 GFRA3 GFRAL GGTLC1 GHR GHRH GHRHR GHRL GINS1 GINS4 GIPC2 GIPR GJA3 GJB1 GJB2 GJB3 GJB4 GJB6 GJD4 GLB1L3 GLDC GLDN GLIPR1L1 GLIPR1L2 GLP2R GLRA2 GLRA3 GLYAT GNAL GNAT1 GNAT2 GNG13 GNG4 GNGT1 GOLGA6L6 GOLGA8G GP2 GPAM GPBAR1 GPC2 GPC3 GPD1 GPHA2 GPIHBP1 GPLD1 GPM6A GPR141 GPR142 GPR146 GPR150 GPR156 GPR158 GPR17 GPR18 GPR19 GPR25 GPR26 GPR31 GPR37L1 GPR50 GPR61 GPR62 GPR84 GPR88 GPRASP1 GPRIN1 GPX2 GRAPL GREM2 GRHL3 GRIA1 GRIA2 GRIA3 GRIA4 GRIK1 GRIK3 GRIK5 GRIN2B GRIN2D GRIN3B GRK1 GRM2 GRM3 GRM4 GRM5 GRM7 GRM8 GRPR GSDMC GSTA2 GSTA5 GSTM5 GTSE1 GTSF1 GTSF1L GUCA1A GYG2 GYPE GYS2 GZMB HABP2 HAGHL HAO1 HAP1 HAPLN1 HAS3 HBA1 HBA2 HBB HBD HBG1 HBG2 HBQ1 HCN1 HCN2 HCN4 HCRTR1 HCRTR2 HDC HELLS HEPACAM HEPACAM2 HEPHL1 HEPN1 HES6 HES7 HGF HGFAC HHATL HHIP HHIPL2 HHLA2 HIF3A HIPK4 HJURP HKDC1 HLF HMGA2 HMGCLL1 HMGCS2 HMMR HMSD HMX1 HMX2 HMX3 HORMAD1 HORMAD2 HOXA2 HOXA4 HOXA5 HOXA6 HOXA7 HOXB13 HOXB9 HOXC11 HOXC12 HOXC13 HOXD13 HOXD3 HOXD4 HPCAL4 HPD HPDL HPGDS HPR HPSE2 HPX HRC HRH3 HRH4 HRK HRNR HS3ST3A1 HS3ST4 HS3ST5 HS3ST6 HSD17B13 HSD17B6 HSD3B2 HSPB3 HSPB6 HSPB7 HTN1 HTR1D HTR1F HTR2A HTR2C HTR3A HTR4 HTR6 HTRA4 HYAL4 IBSP ICOS IDO1 IDO2 IFNB1 IFNG IGDCC3 IGF1 IGF2BP1 IGF2BP3 IGFBP1 IGFBP6 IGFBPL1 IGFL1 IGFL2 IGFL3 IGFN1 IGSF1 IGSF10 IGSF9B IHH IL11 IL12B IL12RB2 IL17B IL17C IL17REL IL19 IL1A IL1R2 IL1RAPL1 IL1RAPL2 IL20RA IL21R IL23A IL25 IL26 IL27 IL2RA IL31RA IL33 IL33R IL40 IL4I1 IL9R ILDR2 INA INHBA INHBE INMT INS-IGF2 INSL6 INSM1 IQCJ IQGAP3 IQSEC3 IQUB IRGM ISL2 ISX ITGA7 ITGB1BP2 ITIH1 ITIH2 ITIH3 ITIH5 ITLN1 ITLN2 ITPKA IVL JAKMIP1 JAKMIP2 JSRP1 KCNA1 KCNA2 KCNA4 KCNA6 KCNA7 KCNB1 KCNC2 KCND3 KCNE1 KCNG1 KCNG2 KCNG3 KCNH2 KCNH7 KCNIP1 KCNIP2 KCNJ10 KCNJ13 KCNJ16 KCNJ3 KCNJ4 KCNJ6 KCNJ9 KCNK10 KCNK12 KCNK9 KCNMB2 KCNQ2 KCNS2 KCNU1 KCNV1 KCNV2 KCTD16 KCTD4 KCTD8 KERA KHDC1 KHDC1L KIAA0319 KIAA0408 KIF11 KIF14 KIF15 KIF18A KIF18B KIF1A KIF20A KIF23 KIF26B KIF2C KIF4A KIF4B KIF5A KIFC1 KIR2DL1 KIR2DL3 KIR2DL4 KIR3DL2 KIRREL2 KISS1 KISS1R KL KLB KLF1 KLF15 KLHDC1 KLHDC7A KLHDC7B KLHL10 KLHL30 KLHL31 KLHL33 KLHL34 KLHL38 KLHL4 KLK2 KLK3 KLK9 KLRG2 KPNA7 KPRP KREMEN2 KRT12 KRT2 KRT20 KRT3 KRT31 KRT32 KRT33B KRT34 KRT36 KRT38 KRT71 KRT72 KRT73 KRT75 KRT77 KRT78 KRT83 KRT85 KRT86 KRT9 KRTAP17-1 KRTAP3-1 KRTAP5-1 KRTAP5-10 KRTAP5-2 KRTAP5-7 KRTAP5-8 KRTDAP KY LACRT LAG3 LAIR2 LAMP3 LBX2 LCN10 LCN6 LCNL1 LCT LCTL LDB3 LDHAL6A LDHC LDHD LEMD1 LEP LEPR LGALS12 LGALS9B LGI1 LGI4 LGSN LHCGR LHFPL5 LHX1 LHX2 LHX5 LHX8 LHX9 LIMS3 LIN28B LIN7A LINGO3 LIPC LIPE LIX1 LMAN1L LMO1 LMOD1 LMOD2 LMX1A LONRF2 LOXHD1 LPL LPO LRFN2 LRFN5 LRIT2 LRP1B LRP8 LRRC14B LRRC18 LRRC2 LRRC31 LRRC3B LRRC52 LRRC69 LRRC70 LRRIQ4 LRRN3 LRRN4 LRRN4CL LRRTM2 LRRTM3 LRTM2 LTA LTB LUZP2 LY6H LYLDT1 LYPD1 LYPD6 LYVE1 LYZL1 LYZL2 MAB21L1 MAB21L2 MAD2L1 MADCAM1 MAEL MAG MAGEA1 MAGEA10 MAGEA11 MAGEA12 MAGEA2 MAGEA3 MAGEA4 MAGEA6 MAGEA9B MAGEB1 MAGEB2 MAGEB4 MAGEC1 MAGEC2 MAMDC2 MAOA MAP1LC3C MAP3K15 MAPT MAS1L MASP1 MASP2 MAST1 MATN1 MC4R MCCD1 MCM10 MCOLN2 MDGA2 MEIG1 MELK MEOX1 MEOX2 MEP1A MEX3A MFAP4 MFSD2B MGAT5B MIA2 MIOX MIP MIXL1 MKI67 MKRN3 MLC1 MLXIPL MME MMP1 MMP10 MMP11 MMP12 MMP13 MMP20 MMP23B MMP27 MMP28 MMP3 MMP8 MMP9 MMRN1 MND1 MNX1 MOG MOGAT1 MORN3 MPPED1 MRAP MRGPRF MRGPRX2 MRGPRX3 MS4A15 MS4A2 MS4A6E MSLN MSTN MT1A MT1H MT3 MTNR1A MUC13 MUC2 MUC21 MUC6 MUC7 MUCL1 MUSK MUSTN1 MYADML2 MYBL2 MYBPC2 MYBPC3 MYBPH MYBPHL MYCN MYF6 MYH1 MYH11 MYH13 MYH16 MYH2 MYH4 MYH6 MYH7 MYH7B MYL3 MYL7 MYLK2 MYO16 MYO3B MYOC MYOCD MYOD1 MYOM1 MYOM2 MYOM3 MYOT MYOZ2 MYOZ3 MYPN MYRIP MYT1 MYT1L NAALAD2 NAP1L2 NAV3 NCAM2 NCAN NCAPG NCAPH NCCRP1 NCR1 NCR3 NDC80 NDST3 NECAB1 NEFL NEIL3 NEK10 NEK2 NEK5 NETO1 NEU4 NEUROG2 NGB NHLH1 NHSL2 NIPAL4 NIPSNAP3B NKAIN2 NKAIN4 NKAPL NKX1-2 NKX2-1 NKX2-2 NKX2-3 NKX2-5 NKX3-2 NKX6-1 NLGN1 NLGN4Y NLRP10 NLRP13 NLRP5 NLRP7 NLRP8 NMBR NME5 NMNAT2 NMU NMUR1 NNAT NOL4 NOS1 NOSTRIN NOTUM NOVA1 NOX1 NOXO1 NPAS4 NPB NPBWR1 NPC1L1 NPFFR1 NPHS1 NPPC NPR1 NPTX2 NPW NPY NPY2R NPY5R NR0B1 NR2E1 NR2E3 NR5A1 NRG1 NRG4 NRN1L NRXN1 NTF3 NTF4 NTN5 NTRK2 NTS NTSR1 NTSR2 NUF2 NUP210L NUSAP1 NXNL1 NXNL2 NXPH1 NXPH3 NXPH4 OBP2A OC90 ODAM OGDHL OGN OIP5 OIT3 OLAH OLFM3 OLIG1 OLIG2 OMD ONECUT2 OPN4 OPRD1 OPRK1 OR10A3 OR13A1 OR13J1 OR1E1 OR1F1 OR1L8 OR2A1 OR2B6 OR2C1 OR2H2 OR2L13 OR2S2 OR4C6 OR52N4 OR56A3 OR5AU1 OR5K2 ORM1 ORM2 OSM OTC OTOP1 OTOR OTOS OTP OTX1 OTX2 OVCH2 OXTR P2RX2 P2RX6 P2RY12 P2RY4 P2RY6 P4HA3 PABPC5 PACRG PACSIN1 PADI1 PADI3 PAEP PAGE2B PAK3 PAMR1 PANX2 PAPOLB PAPPA2 PATE2 PAX1 PAX5 PAX7 PBK PCDH19 PCDH8 PCDH9 PCDHA3 PCDHB11 PCDHGA11 PCDHGA2 PCDHGA3 PCDHGA4 PCDHGA5 PCDHGA6 PCDHGA9 PCDHGB6 PCDHGB7 PCK1 PCOLCE2 PCP4 PCSK1 PCSK1N PCSK9 PDCD1 PDE11A PDE1A PDE1C PDE2A PDE6A PDE8B PDIA2 PDK4 PDX1 PDZD9 PDZK1 PDZRN4 PEAR1 PEBP4 PENK PF4 PFKFB1 PGA3 PGA4 PGA5 PGBD5 PGBDF PGLYRP2 PGLYRP3 PGLYRP4 PGM5 PGPEP1L PGR PHF21B PHGR1 PHOX2A PHOX2B PHYHD1 PHYHIP PI16 PIF1 PIGR PIK3C2G PIP PITX1 PIWIL1 PIWIL2 PKD1L1 PKD1L2 PKD1L3 PKD2L2 PKHD1L1 PKLR PKMYT1 PKNOX2 PLA2G2D PLA2G2F PLA2G4D PLAC1 PLAC9 PLCXD3 PLCZ1 PLD5 PLIN1 PLIN4 PLIN5 PLK1 PLN PLP1 PLSCR2 PLSCR5 PLXNA4 PM20D1 PMCH PNCK PNLIPRP2 PNMA3 PNMA5 PNOC PNPLA1 PNPLA5 POC1A POLE2 POLN POLQ POM121L2 POU3F2 POU3F4 POU4F1 POU5F1 PPARG PPBP PPEF1 PPFIA2 PPIAL4D PPP1R1A PPP1R3C PRAME PRAP1 PRB1 PRB2 PRB3 PRC1 PRCD PRDM12 PRDM13 PRDM16 PREX2 PRG4 PRKAG3 PRKCG PRKG2 PRMT8 PROC PROK1 PROKR1 PROKR2 PROZ PRR11 PRR19 PRR7 PRRG3 PRRT4 PRSS1 PRSS27 PRSS3 PRSS33 PRSS41 PRTG PSAPL1 PSD2 PSG4 PSG9 PSMA8 PSORS1C2 PSPN PSRC1 PTCHD3 PTCRA PTGER1 PTGER3 PTH1R PTPN5 PTPRN PTPRQ PTPRT PTTG1 PTTG2 PXT1 PYDC1 PYGM PYY QRFP QRFPR R3HDML RAB3C RAD21L1 RAD51 RAD51AP1 RAD54L RAET1L RAI2 RALYL RANBP3L RAPGEF3 RAPSN RASGRF1 RASL10A RAX RAX2 RBM24 RBM44 RBMS3 RBP2 RBP4 RCOR2 RCVRN RDH12 RDH5 RDM1 RECQL4 REG4 RELL2 RELN REN RERGL RETN RFPL1 RFPL2 RFPL3 RFPL4B RFX4 RFX6 RGR RGS20 RGS22 RGS6 RGS7BP RGS9BP RHBDL3 RHBG RHCE RHCG RHEBL1 RHOF RHOXF1 RIBC2 RIMBP2 RIMS2 RIPPLY2 RLBP1 RNASE10 RNASE13 RNASE2 RNASE7 RNF133 RNF157 RNF186 RNF222 RNFT2 RORB ROS1 RP1 RPA4 RPE65 RPRM RPRML RPS4Y1 RRM2 RSPH10B2 RSPO1 RSPO2 RSPO4 RTBDN RTKN2 RTL1 RTP3 RUFY4 RUMY1 RUMY2 RUMY4 RUNDC3B RUNX1T1 RXFP1 RXFP4 RXRG RYR3 S100A5 S100A7 S100A7A S100A8 S100P SACK1A SACK1D SALL3 SALL4 SAMD14 SAMD5 SBSN SCARA5 SCEL SCGB1D2 SCGB2A1 SCGB2A2 SCGB3A1 SCGB3A2 SCGN SCN11A SCN1A SCN2A SCN2B SCN3A SCN3B SCN4A SCN4B SCN5A SCN7A SCN9A SCRT1 SCRT2 SCT SCTR SCUBE1 SCUBE2 SCUBE3 SDS SEC14L4 SEL1L2 SELP SEMA3D SEMA3E SEMA3G SEMA6D SERP2 SERPINA11 SERPINA4 SERPINA5 SERPINA6 SERPINA9 SERPINB10 SERPINB3 SERPINB4 SERPINB7 SERPIND1 SEZ6 SEZ6L SFTPA1 SFTPB SGCA SGCG SGCZ SGK2 SGSM1 SH2B2 SH2D2A SH2D4B SH2D5 SH2D6 SH3GL2 SH3GL3 SHCBP1 SHD SHH SHISA3 SHISA6 SHOX SIGLEC12 SIGLEC6 SIM2 SIRPG SIX2 SIX3 SKA1 SKA3 SLC10A4 SLC10A6 SLC12A1 SLC12A3 SLC12A5 SLC13A2 SLC14A1 SLC14A2 SLC15A1 SLC16A10 SLC16A12 SLC16A7 SLC17A7 SLC18A1 SLC18A2 SLC18A3 SLC19A3 SLC1A6 SLC1A7 SLC22A1 SLC22A10 SLC22A11 SLC22A12 SLC22A16 SLC22A25 SLC22A3 SLC24A2 SLC25A18 SLC25A41 SLC26A3 SLC26A4 SLC26A5 SLC26A9 SLC28A1 SLC2A4 SLC2A6 SLC30A10 SLC30A3 SLC36A2 SLC38A11 SLC38A4 SLC39A12 SLC45A2 SLC47A2 SLC4A1 SLC4A10 SLC4A4 SLC5A10 SLC5A4 SLC5A5 SLC5A7 SLC5A8 SLC6A11 SLC6A15 SLC6A17 SLC6A3 SLC6A7 SLC7A10 SLC7A14 SLC7A2 SLC7A3 SLC7A4 SLC7A5 SLC8A3 SLC9A4 SLCO1A2 SLCO1B3 SLCO1C1 SLCO5A1 SLITRK3 SLN SLURP1 SMC1B SMPX SMR3A SMYD1 SNCB SNCG SNTG2 SNX31 SOHLH1 SORCS1 SORCS3 SOST SOX11 SOX17 SOX2 SOX30 SOX5 SP8 SP9 SPAG17 SPAG5 SPAG6 SPATA12 SPATA22 SPATA3 SPATA4 SPATA9 SPATC1 SPC24 SPC25 SPDYC SPDYE2 SPHKAP SPIB SPIC SPIN2A SPINK6 SPOCD1 SPOCK3 SPRED3 SPRR1B SPRR2D SPRR2F SPRR2G SPTA1 SPTBN4 SRD5A2 SRL SRPK3 SSTR1 SSTR3 SSX1 ST18 ST6GALNAC1 ST8SIA6 STAB2 STAP1 STIL STK31 STK32A STK32B STK33 STOML3 STON1-GTF2A1L STRA8 STXBP5L SULT1C3 SULT1C4 SULT1E1 SULT4A1 SUMO4 SUN3 SVEP1 SYCE1 SYCE2 SYCP2L SYN2 SYNGR3 SYNGR4 SYNPO2 SYNPO2L SYNPR SYT10 SYT14 SYT16 SYT5 SYT9 SYTL5 TAC1 TAC4 TACC3 TACR1 TAF7L TAGLN3 TAL1 TAS1R3 TAS2R10 TAS2R3 TAS2R4 TAS2R40 TAT TBR1 TBX20 TBX22 TCEAL5 TCEAL7 TCERG1L TCF21 TCHHL1 TCL1A TCL1B TCN1 TCP11 TDO2 TDRD10 TEDDM1 TEKT5 TERT TESC TEX11 TEX15 TEX19 TFF1 TFF2 TFF3 TFPI2 TFR2 TG TGM7 TH THPO THRSP THSD7B TIFAB TIGD3 TIGIT TIMP4 TK1 TLCD1 TLL1 TLL2 TLX1 TLX2 TLX3 TM4SF4 TMC2 TMC3 TMED6 TMEFF2 TMEM100 TMEM132C TMEM132E TMEM145 TMEM151A TMEM158 TMEM171 TMEM179 TMEM190 TMEM215 TMEM232 TMEM26 TMEM37 TMEM72 TMEM88 TMEM92 TMIGD2 TMPRSS11A TMPRSS11F TMPRSS12 TMPRSS15 TMPRSS4 TMPRSS6 TMSB15A TMTC1 TNFRSF13C TNFRSF18 TNFRSF9 TNIP3 TNMD TNN TNNC2 TNNI3 TNNI3K TNNT1 TNNT2 TNNT3 TNR TNXB TOMM20L TOP2A TP53AIP1 TP53TG3B TP63 TPH1 TPO TPPP TPRG1 TPSG1 TPTE2 TPX2 TRDN TREH TREM1 TREML2 TREML4 TREX2 TRH TRHDE TRIM10 TRIM15 TRIM43 TRIM49 TRIM61 TRIM63 TRIM71 TRIML2 TRIP13 TROAP TRPA1 TRPM1 TRPM3 TRPM5 TRPM8 TSGA10IP TSHZ2 TSKS TSLP TSPAN7 TSSK1B TTBK1 TTC23L TTC24 TTC36 TTK TTLL10 TTLL2 TUBB3 TUBB8 TULP1 TWIST2 TXNDC2 TYMS TYRP1 UBE2C UBE2S UBE2T UBE2U UCP1 UGT1A10 UGT1A7 UGT1A9 UGT2B11 UGT2B15 UGT2B28 UGT2B4 UHRF1 ULBP1 ULBP2 UMOD UMODL1 UNC13A UNC13C UNC5C UNC80 UNC93A UPK2 UPK3B UROC1 USH1G USHBP1 USP26 USP44 UTS2 VAX1 VAX2 VCX VCX3A VGF VGLL2 VIL1 VIP VIPR2 VIT VN1R5 VPREB3 VSIG1 VSIG2 VSIG8 VSTM1 VSTM2L VSX1 VSX2 VWA5B1 VWA5B2 VWCE WDR17 WDR49 WDR62 WDR86 WDR87 WDR93 WFDC10B WFDC12 WFDC5 WFDC6 WFIKKN2 WIF1 WNK4 WNT7A WNT9B WSCD1 WSCD2 WT1 XAGE2 XAGE3 XIRP1 XKR3 XKRX XPNPEP2 XRCC2 YPEL4 ZAR1L ZBBX ZBED2 ZBP1 ZBTB16 ZBTB32 ZBTB8B ZC3H12D ZDHHC19 ZFP42 ZFR2 ZIC1 ZIC2 ZIC3 ZIC4 ZIC5 ZNF214 ZNF280A ZNF366 ZNF385B ZNF385D ZNF483 ZNF560 ZNF676 ZNF695 ZNF716 ZNF727 ZNF80 ZNF804B ZNF99 ZP4 ZPLD1 ZSCAN23 ZSCAN4 ZWINT
Column: 12885_2025_14053_MOESM2_ESM.xlsx-Sheet1-Symbol

Genes (185): AANAT ACACB ACADL ACER2 ACMSD ACOX2 ACSBG2 ACSL6 ACSM1 ACSM2A ACSM5 ADCY5 ADH1A ADH1B ADH1C ADH4 ADH6 ADH7 AGMAT AGXT AK5 AK7 AKR1C1 AKR1C2 ALAS2 ALDH1A2 ALDH1L1 ALDH3A1 ALOX12B ALPP AMPD1 AMY1A AOC2 AOC3 AOX1 ASPA ASPNAT ATP4B AWAT2 B3GALT1 B3GNT4 BAAT BHMT2 CA3 CA4 CA9 CBS CDO1 CES1 CHAC1 CHIA CHST4 CHST6 CKM CKMT2 CNDP1 COX6A2 COX7A1 COX7B2 CYP17A1 CYP1A1 CYP1A2 CYP26A1 CYP2A13 CYP2A6 CYP2C9 CYP2F1 CYP3A4 CYP3A5 CYP3A7 CYP46A1 CYP4A11 CYP4F8 CYP7A1 DCT DDC DGKB DHDH DMGDH EZH2 FMO5 FTCD FUT3 FUT5 FUT7 G6PC2 GAD1 GADL1 GALNT9 GALNTL6 GCK GCNT3 GCNT4 GDA GLDC GLYAT GPAM GPD1 GPLD1 GPX2 GSTA2 GSTA5 GSTM5 GYG2 GYS2 HAO1 HDC HKDC1 HMGCLL1 HMGCS2 HPD HPGDS HPSE2 HS3ST3A1 HS3ST5 HSD17B6 HSD3B2 HYAL4 IDO1 IDO2 IL4I1 INMT ITPKA KL LCT LDHAL6A LDHC LDHD LIPC LPL MAOA MGAT5B MIOX MOGAT1 NDST3 NEU4 NMNAT2 NOS1 NPR1 OGDHL OLAH OTC P4HA3 PCK1 PDE11A PDE1A PDE1C PDE2A PDE6A PDE8B PFKFB1 PIK3C2G PKLR PLA2G2D PLA2G2F PLA2G4D PLCZ1 PNLIPRP2 POLE2 PYGM RDH12 RDH5 RPE65 RRM2 SDS SRD5A2 ST6GALNAC1 SULT1E1 TAT TDO2 TH TK1 TPH1 TPO TREH TYMS TYRP1 UGT1A10 UGT1A7 UGT1A9 UGT2B11 UGT2B15 UGT2B28 UGT2B4 UROC1
Column: 12885_2025_14053_MOESM3_ESM.xlsx-Sheet1-Symbol

Genes (159): ACER1 ADH1C ADRA1D AIPL1 AKR1D1 ALDOB ANKFN1 ASIP ATP1A4 C11orf16 C11orf87 C22orf31 CA4 CACNG6 CBLN4 CCL1 CCL25 CDC20B CDH20 CDK15 CHP2 CHRNA2 CLEC4D CLEC6A CMA1 CNTN6 COL19A1 CRCT1 CSF2 CTAG2 CUX2 CYP17A1 CYP3A7 DACH2 DMP1 DRC5 EDDM3B EPHA5 EPO FAM25A FGB FGG FGL1 FIGLA FLG2 FOLR3 GATA1 GBP7 GLRA2 GLRA3 GPR150 HAO2 HHIP HHLA2 HPD HSD3B1 HSD3B2 HSPB3 HTR3E IFNG IGDCC3 IGFL3 IL13 IL17REL IL21 INS-IGF2 IRS4 IVL IZUMO1 KCNJ9 KCNK4 KCNMB2 KERA KIR2DS4 KIR3DL1 KLK3 KPNA7 KRT38 LGALS14 LGI3 LHFPL4 LHX5 LIPK LRRC18 LRRTM1 MAGEB2 MPPED1 MUC12 MYH1 MYH16 MYH6 MYL3 MYL4 MYOZ2 MYPN NANOG NCR1 NHLH2 NOL4 NOTO NR0B1 NR1H4 NXF3 OPN4 OR7D2 PFKFB1 PGC PIWIL2 PLA2G2F PLD5 PRAP1 PROK1 PRSS1 PSG4 PSG5 R3HDML RGS7 RHO RPTN RSPO2 SERPINA9 SERPINB10 SHISA6 SIGLEC15 SLC26A3 SLC26A5 SLC38A11 SLC45A2 SLC47A2 SLC5A11 SLC7A3 SLCO1B1 SLITRK3 SMR3B SOAT2 SPAG17 SPINK6 SPRR1A SPRR2F SSX2 SULT1B1 SULT1C3 SYCE1 SYNPO2L SYT4 TAC1 TCERG1L TCHHL1 TEX19 TRIM63 TRIM71 TRPM3 UGT1A7 VWC2 WDR87 WNT7A ZBBX ZNF536 ZP1
Column: 12885_2025_14053_MOESM4_ESM.xlsx-Sheet1-Symbol

Paper: PMC11987350
